Paper: PMC11368688 (part 17 of 34)
Source: Rummagene, which extracts columns of genes from supplementary tables. Genes are given as human symbols even where the study used another organism, and not in the table's order.

Column: mmc3.xlsx-RPE_biological_process-Unnamed_1448
Genes (12): ACO1 LAMB2 MAOB MRAS MYOF NUDT21 NUDT5 PACSIN1 RAB14 RPLP2 SHMT2 TIMP3

Column: mmc3.xlsx-RPE_biological_process-Unnamed_1449
Genes (12): AP1M1 BSG CPSF6 CRK DPYSL2 GBA2 HBA1 KPNB1 SEMA3B SMPDL3B SRSF10 XRCC6

Column: mmc3.xlsx-RPE_biological_process-Unnamed_1450
Genes (12): ALG12 APRT ATP6V1G1 ELMO2 FLNB GCN1 HCFC1 IDH1 NDUFV1 NUP214 SERPINB6 TMPO

Column: mmc3.xlsx-RPE_biological_process-Unnamed_1451
Genes (12): AMFR ATP6AP2 CPSF1 GTF3C2 HSP90AA1 ROMO1 SART1 SMARCC2 SMC1A STRAP TFAM UBXN6

Column: mmc3.xlsx-RPE_biological_process-Unnamed_1452
Genes (12): ANGPTL4 CTBP1 DLG3 HSD17B4 NDUFS1 NUP160 PRPF31 PSMC5 PTPRF RHOF SF3B1 WASHC4

Column: mmc3.xlsx-RPE_biological_process-Unnamed_1453
Genes (12): CLIC4 DCAF1 IGF1R LIG3 MACROH2A1 MYLK NDUFA7 NUP93 PIP PPP2R1A SRCIN1 TTC7B

Column: mmc3.xlsx-RPE_biological_process-Unnamed_1454
Genes (11): CCAR2 CSTB DHX15 GATAD2A GDI1 HMGCL HNRNPM MFGE8 MTX3 PCNA PRDX2

Column: mmc3.xlsx-RPE_biological_process-Unnamed_1455
Genes (11): ACOT9 DBN1 ECI1 EPHB2 FBN2 FIP1L1 IQGAP1 NRP2 RBM14 SEMA4B WDR33

Column: mmc3.xlsx-RPE_biological_process-Unnamed_1456
Genes (11): AZGP1 COL4A2 CTBP2 HSPG2 MAT2B NME1 NPC1 PPT1 SLC23A2 SRP19 SRRM2

Column: mmc3.xlsx-RPE_biological_process-Unnamed_1457
Genes (11): AGRN AP2M1 ARHGDIA CSPG4 DDB1 DPP3 FBN1 HDHD5 PALLD SMARCA4 TAP2

Column: mmc3.xlsx-RPE_biological_process-Unnamed_1458
Genes (11): ASPH BAX CNDP2 EIF4A3 ERBIN HNRNPD LONP1 NCBP1 POLR2G SARNP TOP2B

Column: mmc3.xlsx-RPE_biological_process-Unnamed_1459
Genes (11): ACTL6A BSCL2 CBX8 DSP ISYNA1 LTBP3 PADI2 PRKDC SRSF7 WDR1 WDR24

Column: mmc3.xlsx-RPE_biological_process-Unnamed_1460
Genes (11): CLIC1 EIF3B GDPD5 GSPT1 KHDRBS1 MPP2 PDHA1 PFKL PTPMT1 VAT1L ZFPL1

Column: mmc3.xlsx-RPE_biological_process-Unnamed_1461
Genes (11): DDAH2 EXOSC6 GFRA2 MAT2A MTAP NCSTN PDS5B PPP1CA PSMF1 SAE1 UBE2Z

Column: mmc3.xlsx-RPE_biological_process-Unnamed_1462
Genes (11): BCAM CAPN2 CD46 COL4A1 CPZ CYRIB FASTKD5 HMGA1 NUDT4 PDS5A SRRM1

Column: mmc3.xlsx-RPE_biological_process-Unnamed_1463
Genes (11): EIF4A2 FRZB HDAC2 HLA-C INSR LAMA2 PSMB6 PTPRA TOP1 TSFM UBA1

Column: mmc3.xlsx-RPE_biological_process-Unnamed_1464
Genes (11): CARS1 DCLK2 HNRNPK KDM3B MTOR NUP35 PAK2 PRDM16 RPL6 UGP2 UQCRB

Column: mmc3.xlsx-RPE_biological_process-Unnamed_1465
Genes (11): ARFGAP1 CAPN1 CAV1 CELSR2 GNL1 HINT1 IWS1 MAGT1 PSIP1 SMCHD1 TMED4

Column: mmc3.xlsx-RPE_biological_process-Unnamed_1466
Genes (11): CUL1 MOG NDRG1 POGLUT1 SBF1 SF3B4 SMC3 SPTBN2 SRR THOP1 TOLLIP

Column: mmc3.xlsx-RPE_biological_process-Unnamed_1467
Genes (11): ANXA1 CAMK2D CFL1 DUT FASN IGFBP7 ILF2 LRRN1 PPM1A PPP1R9A S100A11

Column: mmc3.xlsx-RPE_biological_process-Unnamed_1468
Genes (11): ACSL4 CCT3 CKAP5 CLU CTR9 NDUFV2 PFKP RHOB SOSTDC1 SRM TBL1XR1

Column: mmc3.xlsx-RPE_biological_process-Unnamed_1469
Genes (11): ABI2 ATP6V1C2 BGN CRYAB CTNNBL1 DHX30 EXOSC4 GPR180 PRKCB PTPRD RPL7

Column: mmc3.xlsx-RPE_biological_process-Unnamed_1470
Genes (11): ERMP1 GLDC NMNAT1 PCBP1 PUF60 QKI SETD3 SLMAP TLN1 TMED7 VPS54

Column: mmc3.xlsx-RPE_biological_process-Unnamed_1471
Genes (11): ADSS2 AP2A2 EPN1 FTL GANAB IL33 LZTFL1 NUP98 RALB SERPINH1 SF3B3

Column: mmc3.xlsx-RPE_biological_process-Unnamed_1472
Genes (11): FOXK1 GALNT2 HNRNPA0 LNPK MAD2L1 MAOA NHERF2 NUP58 SLC3A2 TOR1AIP1 UQCRFS1

Column: mmc3.xlsx-RPE_biological_process-Unnamed_1473
Genes (11): ANXA5 CELF1 CPPED1 DVL3 GUK1 GYG1 RAB33B RAB5A RBM10 RFC5 RSU1

Column: mmc3.xlsx-RPE_biological_process-Unnamed_1474
Genes (11): ABCE1 ASH2L CDK5RAP3 CKAP4 DCTN2 NDUFA12 PARP1 PPIH RABL3 RBM47 UBE2N

Column: mmc3.xlsx-RPE_biological_process-Unnamed_1475
Genes (11): ATP6V1A BAIAP2 CAND1 EDIL3 FLRT3 IARS2 NDUFB1 NUDT16L1 PLXNB2 PTPN11 RFC1

Column: mmc3.xlsx-RPE_biological_process-Unnamed_1476
Genes (11): CISD2 DAG1 EPHB3 HNRNPA1 MAOB NDUFS4 PARP4 RAMAC STMN1 TGFB2 USP9X

Column: mmc3.xlsx-RPE_biological_process-Unnamed_1477
Genes (11): ACAT2 ALDH1A3 APRT BIN1 CCNA2 PDCD6IP PDHB PLXNB3 SUMF2 TCERG1 TP53BP1

Column: mmc3.xlsx-RPE_biological_process-Unnamed_1478
Genes (11): ATP6AP2 C2CD5 IQGAP2 MAP1B MBD3 MYEF2 NUCKS1 PRDX6 PSME1 PTP4A3 U2AF2

Column: mmc3.xlsx-RPE_biological_process-Unnamed_1479
Genes (11): ADSS1 CELF2 CYB5R1 FECH GGCT INPP5K LIG3 NCCRP1 NPM1 PLXND1 RPL13

Column: mmc3.xlsx-RPE_biological_process-Unnamed_1480
Genes (11): CPNE1 CYP2U1 DAGLB EGFR GLUL NUP43 PCMT1 PCNA RNMT SERPINA1 SUDS3

Column: mmc3.xlsx-RPE_biological_process-Unnamed_1481
Genes (11): CCT6A CDC73 EEF2 GOLGA2 MTA1 NCBP3 NUP153 SLC23A2 SNRPD2 TCP1 TRA2A

Column: mmc3.xlsx-RPE_biological_process-Unnamed_1482
Genes (10): AGRN ATP1A3 FABP5 FUBP3 MMP14 NONO PYCR2 SHMT2 SLC2A1 TPR

Column: mmc3.xlsx-RPE_biological_process-Unnamed_1483
Genes (11): ATP6V1B2 BSG CAMSAP3 COL1A2 DHX9 GPD2 PPM1G PRNP SHMT1 TSN USO1

Column: mmc3.xlsx-RPE_biological_process-Unnamed_1484
Genes (11): ALG12 ASPH CTSV DDR2 ERLIN2 EXOSC8 GMPPB NDUFA5 PLD1 RAD21 RAP2B

Column: mmc3.xlsx-RPE_biological_process-Unnamed_1485
Genes (10): CCN2 HNRNPUL1 HSP90AA1 IPO7 LIMS1 PLIN2 SERINC1 SUPT6H TMEM65 VAPB

Column: mmc3.xlsx-RPE_biological_process-Unnamed_1486
Genes (11): ACO1 ALDH1A1 DBNL DSP GLUD1 LSM14A MCCC2 PRMT5 RHBDD1 SF3B1 UFC1

Column: mmc3.xlsx-RPE_biological_process-Unnamed_1487
Genes (11): BASP1 CNTN1 DPYSL2 KRT6A LIN7C NSFL1C PPA2 PTPRK TTC7B WDFY2 XRCC5

Column: mmc3.xlsx-RPE_biological_process-Unnamed_1488
Genes (11): CFL2 DHX15 DIPK2A GPS1 HCFC1 HSD17B12 LIN7A NAXE PRELP PTK7 RHOBTB3

Column: mmc3.xlsx-RPE_biological_process-Unnamed_1489
Genes (11): DNM1L FIP1L1 HPRT1 MTAP PARK7 PMVK PSPC1 RFC4 SART1 SSRP1 TUBB3

Column: mmc3.xlsx-RPE_biological_process-Unnamed_1490
Genes (11): ABCA2 ADAR GDI2 HNRNPA3 JAM3 KRT8 MTA2 NDUFA6 NME1 NPEPPS PSMC5

Column: mmc3.xlsx-RPE_biological_process-Unnamed_1491
Genes (11): CALML4 CCT2 CTNNAL1 CTNNB1 ECHS1 EI24 HDHD5 NUP93 PDK1 PTPRA TWF1

Column: mmc3.xlsx-RPE_biological_process-Unnamed_1492
Genes (11): ARID1A CCAR2 H1-0 HNRNPC INPP5A MOSPD2 MYL9 NUDT5 PPIB SARNP STT3A

Column: mmc3.xlsx-RPE_biological_process-Unnamed_1493
Genes (11): DDX23 GLRX3 ISYNA1 NME1-NME2 NUMB PDCD4 PTMA SERPINB9 SRSF10 TALDO1 TSC22D4

Column: mmc3.xlsx-RPE_biological_process-Unnamed_1494
Genes (11): AASS CPSF7 FLNB GPM6A KRT2 LLGL1 NUDT21 PSIP1 PSMF1 S100A9 SRP54

Column: mmc3.xlsx-RPE_biological_process-Unnamed_1495
Genes (11): CCT5 CRMP1 FLG G6PD GPRC5B ISCA2 NUDT4 PFKM PFKP RPL4 TFAM

Column: mmc3.xlsx-RPE_biological_process-Unnamed_1496
Genes (11): ALDH3A2 ANK3 CRK FOLR1 HSD17B4 ITGA7 LHPP PTPRD RBM14 TACC1 UBA1

Column: mmc3.xlsx-RPE_biological_process-Unnamed_1497
Genes (11): BUB3 CTBP2 GCN1 GLDC HBA1 MACROH2A1 RPL21 SLC2A13 SLC35B2 SRSF5 UGP2

Column: mmc3.xlsx-RPE_biological_process-Unnamed_1498
Genes (11): ANKFY1 ANXA2 CAV1 CNP CSPG4 DSC2 GLYR1 HTRA1 IL33 MTX3 TUBA1A

Column: mmc3.xlsx-RPE_biological_process-Unnamed_1499
Genes (11): ACAD9 FBN2 GPX4 ITM2C MYBBP1A PC PRPF8 SLC25A23 SRR TARS2 VPS26B

Column: mmc3.xlsx-RPE_biological_process-Unnamed_1500
Genes (11): ANGPTL4 ANP32E ATP8A1 CAMK2D CGNL1 ETFB NIT2 PDIA5 RPRD2 SRP19 USP39

Column: mmc3.xlsx-RPE_biological_process-Unnamed_1501
Genes (11): ACSL4 CPPED1 CRKL EFEMP1 HNRNPD PALLD PRDX2 PREP PTPRM SLC25A4 SMARCE1

Column: mmc3.xlsx-RPE_biological_process-Unnamed_1502
Genes (11): AK5 ERBIN KRT16 PRKCD PRKDC RPL7 SEC22B TJP1 UFL1 YWHAQ ZYX

Column: mmc3.xlsx-RPE_biological_process-Unnamed_1503
Genes (11): DDB1 EML2 GANAB HSPB8 MYO1D PFAS PHGDH PPP3CB RFC1 THRAP3 WDR1

Column: mmc3.xlsx-RPE_biological_process-Unnamed_1504
Genes (11): BCAS2 GFAP HNRNPA2B1 KHDRBS1 MAOA MPP2 PGM2 POLR2G PPM1B PPP2R1A TGFB1I1

Column: mmc3.xlsx-RPE_biological_process-Unnamed_1505
Genes (11): DKC1 FN1 GFRA2 GYG1 HNRNPM LSM4 LTBP3 NIPBL PARP4 PDS5B SIN3A

Column: mmc3.xlsx-RPE_biological_process-Unnamed_1506
Genes (11): ASH2L BCKDK CD46 CYRIB FBN1 GPD1L ME1 MYRIP PIP4K2C SHANK2 TP53BP1

Column: mmc3.xlsx-RPE_biological_process-Unnamed_1507
Genes (11): ALDOA GJA1 GPAA1 GSTO1 HDAC2 MYH14 PTPN11 SOD3 SRSF7 TMED10 TSFM

Column: mmc3.xlsx-RPE_biological_process-Unnamed_1508
Genes (11): AGPAT4 ATP5PB EMG1 FSCN1 HNRNPA1 KTN1 NUBP1 PDS5A PTPMT1 UQCRB WARS1

Column: mmc3.xlsx-RPE_biological_process-Unnamed_1509
Genes (11): AGK CAPN1 CD9 HNRNPU INSR NUP62 PAK2 PPP1CA QPRT SLK SUMF2

Column: mmc3.xlsx-RPE_biological_process-Unnamed_1510
Genes (11): ALDH5A1 DCLK2 DHCR7 EIF4A2 FARP1 PRDX6 PSME1 RANBP2 RBM15 SPTBN2 SULT1A1

Column: mmc3.xlsx-RPE_biological_process-Unnamed_1511
Genes (11): CFL1 DNASE1L1 ERO1A FECH GTF3C1 KDM3B LPCAT1 NCCRP1 RER1 TOLLIP TWF2

Column: mmc3.xlsx-RPE_biological_process-Unnamed_1512
Genes (11): ABR CAMK2B CKAP5 CRAT DDAH1 FDPS FLNA MARCKS NUP43 RNMT SMCHD1

Column: mmc3.xlsx-RPE_biological_process-Unnamed_1513
Genes (11): CLU COL11A1 CRYAB CUL1 HECW1 HINT1 HNRNPH1 KRT18 RAB18 SNRPD2 THY1

Column: mmc3.xlsx-RPE_biological_process-Unnamed_1514
Genes (11): ABCD3 ABHD16A CYP1B1 NCBP3 PPM1A PRPF3 PTBP1 PUF60 PYCR2 RAC3 UCHL1

Column: mmc3.xlsx-RPE_biological_process-Unnamed_1515
Genes (11): CXADR FASN HNRNPUL1 IGF2R NSDHL POGLUT3 PPM1G PPP1R9B SERPINH1 SETD3 YWHAZ

Column: mmc3.xlsx-RPE_biological_process-Unnamed_1516
Genes (11): AIFM2 AP2A2 APP CAVIN1 DDX39B EXOSC4 GOT1 PLD1 RHBDD1 SOSTDC1 TOR1AIP1

Column: mmc3.xlsx-RPE_biological_process-Unnamed_1517
Genes (11): AFDN CELF1 CSTF3 CTBS DCTD EHD1 HLA-A RAB6B SERINC1 SRP9 SRPRA

Column: mmc3.xlsx-RPE_biological_process-Unnamed_1518
Genes (11): AHCYL2 BAG2 CA2 CDK5RAP3 CLTC MCCC2 PAWR RPS8 SFPQ STX8 XRCC5

Column: mmc3.xlsx-RPE_biological_process-Unnamed_1519
Genes (10): CAND1 FUBP1 GFPT1 GNB2 GPS1 ILK LONP2 NOG NUP98 PPA2

Column: mmc3.xlsx-RPE_biological_process-Unnamed_1520
Genes (11): ACADM AKR1B1 CEND1 DAG1 DDX17 HNRNPA0 PRELP PRKCB RAD23B RFC4 SH3GLB1

Column: mmc3.xlsx-RPE_biological_process-Unnamed_1521
Genes (11): CEBPB DYNLL1 FOXK1 ITIH5 NCAM1 NUP205 PLXNB3 PSMA7 PSPC1 TMCC2 UBE2N

Column: mmc3.xlsx-RPE_biological_process-Unnamed_1522
Genes (11): ABCA2 C2CD5 GMFB GNAQ IQSEC1 PCBP1 PDK1 PGAM1 RBM10 SCD5 SMU1

Column: mmc3.xlsx-RPE_biological_process-Unnamed_1523
Genes (11): CCT8 CELF2 CTNNB1 H1-10 PAFAH1B1 PDLIM5 PGM1 SERPINA3 SF3B3 USP9X ZC3HC1

Column: mmc3.xlsx-RPE_biological_process-Unnamed_1524
Genes (11): ACSS1 BRD3 GNAS H1-0 H1-5 MPST NME1-NME2 RCC1L SCAF4 SUDS3 WTAP

Column: mmc3.xlsx-RPE_biological_process-Unnamed_1525
Genes (11): AGAP3 ALCAM NUP153 PLP1 PLXNA1 PTMA SMARCA1 SNRNP200 TMED9 WDR5 ZDHHC5

Column: mmc3.xlsx-RPE_biological_process-Unnamed_1526
Genes (11): AP1G1 ATP1A3 CPSF7 CYC1 DEK EDC4 PDPR PLPP3 PTGES3 RAB11FIP1 YWHAG

Column: mmc3.xlsx-RPE_biological_process-Unnamed_1527
Genes (11): AP2A1 AP2B1 APPL1 DHCR24 FKBP10 G6PD PFKM PLAA RAB33B RFLNB USO1

Column: mmc3.xlsx-RPE_biological_process-Unnamed_1528
Genes (11): ALDH3A2 CDC5L CPNE1 CTSV EPHB3 FMNL2 FOLR1 HAGH NAE1 PACSIN1 PPIH

Column: mmc3.xlsx-RPE_biological_process-Unnamed_1529
Genes (11): AKAP8L ALDH1A3 ASPSCR1 ENTPD8 GAP43 GLS LIMS1 MRAS MYOF RPL21 SEMA3B

Column: mmc3.xlsx-RPE_biological_process-Unnamed_1530
Genes (11): CNP EPPK1 GPX4 GYS1 HSP90AB1 KPNB1 NUDT16L1 PTK2B PTP4A3 RRP12 XRCC6

Column: mmc3.xlsx-RPE_biological_process-Unnamed_1531
Genes (11): CTNND2 DPP7 ELMO2 ETFB FUBP3 JUP LSM14A NFIX NUP214 SYNGR1 WASHC4

Column: mmc3.xlsx-RPE_biological_process-Unnamed_1532
Genes (10): AMFR CNTN1 DPM1 GTF3C2 MBP MTA1 NDUFV3 NIT2 SF3B2 TBL2

Column: mmc3.xlsx-RPE_biological_process-Unnamed_1533
Genes (10): AGPAT2 CRKL CTBP1 LIN7A PTPRF RNASE1 RPTOR SHMT1 SHMT2 SYNPO

Column: mmc3.xlsx-RPE_biological_process-Unnamed_1534
Genes (10): AK5 BSG DNM1L EFEMP1 KHSRP PIP PMPCA SUPT6H TFRC U2AF2

Column: mmc3.xlsx-RPE_biological_process-Unnamed_1535
Genes (10): CAMK2A CSTB CYBRD1 HSPA2 KRT8 MYLK NEXN RPL13 SARDH THRAP3

Column: mmc3.xlsx-RPE_biological_process-Unnamed_1536
Genes (10): CMPK1 CST3 GATAD2A GLUL HNRNPA2B1 HSP90AA1 PRKCD PRMT5 TWF1 VMA12

Column: mmc3.xlsx-RPE_biological_process-Unnamed_1537
Genes (10): CBX3 DBN1 EEF2 FN1 GTF3C5 HNRNPC NRP2 PPME1 PPP3CB UGDH

Column: mmc3.xlsx-RPE_biological_process-Unnamed_1538
Genes (10): AZGP1 COL4A2 GTF3C4 HIP1 MMP14 NUMB PIP4K2C PKM PRPS2 TGFB1I1

Column: mmc3.xlsx-RPE_biological_process-Unnamed_1539
Genes (10): AP2M1 DPP3 EXOSC2 FARSA GPAA1 GSTP1 PODN RBBP9 SIN3A SRP54

Column: mmc3.xlsx-RPE_biological_process-Unnamed_1540
Genes (10): BAX CLPTM1 DAAM1 ISCA2 KRT17 LCMT1 LONP1 NPEPPS POLR1C WARS1

Column: mmc3.xlsx-RPE_biological_process-Unnamed_1541
Genes (10): ACO1 AGK ALDOA ALKBH5 ASS1 BSCL2 ITGA7 NME1 TALDO1 WDR24

Column: mmc3.xlsx-RPE_biological_process-Unnamed_1542
Genes (10): DPYSL2 EIF3B GTF3C1 MVP PITPNB PRPS1 RABGGTA SRSF5 ZFPL1 ZFYVE16

Column: mmc3.xlsx-RPE_biological_process-Unnamed_1543
Genes (10): ABCC1 FDPS HCFC1 IMPDH2 NCSTN NUP88 NXN PPCS SULT1A1 UBE2Z

Column: mmc3.xlsx-RPE_biological_process-Unnamed_1544
Genes (10): ANKFY1 BANF1 CPZ CRMP1 ERO1A HAAO HNRNPH1 PAICS SARNP SPTAN1

Column: mmc3.xlsx-RPE_biological_process-Unnamed_1545
Genes (10): CAMK2B CAPN2 PRPF8 PTBP1 RTN4 SART1 SEH1L SLC16A8 TOP1 YWHAB

Column: mmc3.xlsx-RPE_biological_process-Unnamed_1546
Genes (10): ANP32E CSTF2 DDX3X FRZB GDPD5 IGF2R MTOR PSMC5 SLC25A22 YWHAZ

Column: mmc3.xlsx-RPE_biological_process-Unnamed_1547
Genes (10): ADNP CAVIN1 FKBP1A MAGT1 NUP35 NUP93 PSMF1 PTPRM RPLP2 SF3A3

Column: mmc3.xlsx-RPE_biological_process-Unnamed_1548
Genes (10): AK1 CCAR2 DCTD HBA1 HLA-A IWS1 KDM1A MTDH SEC22B SMC3

Column: mmc3.xlsx-RPE_biological_process-Unnamed_1549
Genes (10): ADPRS CDC42EP4 ILF2 ILK KRT2 NDUFV1 POGLUT1 RPL26 SFPQ SNU13

Column: mmc3.xlsx-RPE_biological_process-Unnamed_1550
Genes (10): CTR9 DDX17 GFPT1 GLYR1 MOCS1 RNPEP RPL27 RPL4 SGCD TRIOBP

Column: mmc3.xlsx-RPE_biological_process-Unnamed_1551
Genes (10): CTNNBL1 EML2 IGFBP7 MPST NUDT4 PDIA5 PPA1 RAD23B RBM14 TFIP11

Column: mmc3.xlsx-RPE_biological_process-Unnamed_1552
Genes (10): AGAP3 CCT3 CTBP2 EPB41L2 GFAP GMFB P4HA2 PGK1 QKI SMC1A

Column: mmc3.xlsx-RPE_biological_process-Unnamed_1553
Genes (10): ABI2 ADSS2 CSPG4 DEK GLO1 KDSR LSM4 PRPF31 TUBB ZC3HC1

Column: mmc3.xlsx-RPE_biological_process-Unnamed_1554
Genes (10): ATAD1 ELAVL1 GALNT2 HNRNPD PLAA PPP2R1A SHANK2 SLMAP WTAP YARS1

Column: mmc3.xlsx-RPE_biological_process-Unnamed_1555
Genes (10): CAV1 CD151 GUK1 HDAC1 HNRNPM LZTFL1 MARK2 MYH14 PRKDC WDR5

Column: mmc3.xlsx-RPE_biological_process-Unnamed_1556
Genes (10): ADH5 BLVRA CAMK2D EDC4 EMG1 KHDRBS1 PARP1 PTK2B SCAI WDR33

Column: mmc3.xlsx-RPE_biological_process-Unnamed_1557
Genes (10): ACSL4 AP2A1 BDH2 IARS2 MAT2B MBP NUCB1 NUP62 PDS5B SRC

Column: mmc3.xlsx-RPE_biological_process-Unnamed_1558
Genes (10): CD46 FARP1 FBN1 LTBP1 MAD2L1 MAOA NAE1 PEF1 TGFB2 TM9SF4

Column: mmc3.xlsx-RPE_biological_process-Unnamed_1559
Genes (10): ACAT2 ANXA5 CNDP2 KHSRP MYOF OSTF1 PRPF40A RER1 SRSF3 TSFM

Column: mmc3.xlsx-RPE_biological_process-Unnamed_1560
Genes (10): ABCE1 ADO ASH2L CAMK2A MARCKS NUCKS1 PAK2 SMPD4 SRSF7 XRCC6

Column: mmc3.xlsx-RPE_biological_process-Unnamed_1561
Genes (10): ARFGAP1 CST3 CYB5R1 EDIL3 NUP214 PTPMT1 PTPN11 RAB18 SRSF4 SSB

Column: mmc3.xlsx-RPE_biological_process-Unnamed_1562
Genes (10): CYP1B1 GSTP1 GTF3C2 NDUFS4 PCMT1 PPP1CA PTN RAB14 RPL31 TOLLIP

Column: mmc3.xlsx-RPE_biological_process-Unnamed_1563
Genes (10): CDC73 DAAM2 LRRN1 PPP1R9B PTPRF RBM4 SMPDL3B SRRM1 TCERG1 TUBB4B

Column: mmc3.xlsx-RPE_biological_process-Unnamed_1564
Genes (10): AIFM2 ALKBH5 CLU EIF4A2 HNRNPA1 MAP1B NFS1 TFRC TPR UAP1L1

Column: mmc3.xlsx-RPE_biological_process-Unnamed_1565
Genes (10): ABCC1 DHX9 EHD1 EXOSC4 KDM3B MYLK NPM1 OGDHL PALM PCYOX1

Column: mmc3.xlsx-RPE_biological_process-Unnamed_1566
Genes (10): CLTC CREB1 DAGLB DDR2 GATAD2A IFITM3 PRDX6 PRPF4 SMCHD1 TLN1

Column: mmc3.xlsx-RPE_biological_process-Unnamed_1567
Genes (9): CCN2 CUL1 DLG3 NRP2 NUP98 SEH1L SPINT1 TARS1 TRA2A

Column: mmc3.xlsx-RPE_biological_process-Unnamed_1568
Genes (10): COL4A2 DDX3X FABP5 HMGCL HNRNPA0 LAMB2 NCCRP1 PPM1A SH3GLB1 UFC1

Column: mmc3.xlsx-RPE_biological_process-Unnamed_1569
Genes (10): COL1A2 DVL3 HNRNPR LONP1 NCAM1 NDUFV2 NUP43 PTPRK RBM17 SIRPA

Column: mmc3.xlsx-RPE_biological_process-Unnamed_1570
Genes (10): BGN EIF3B EPHB2 FKBP1A IQSEC1 NAXE PPM1G RAD21 SLC25A12 UBE2N

Column: mmc3.xlsx-RPE_biological_process-Unnamed_1571
Genes (10): BAIAP2 KDM1A PDLIM5 PLD1 PMVK RING1 SCRN1 SETD3 TMEM65 UBE2Z

Column: mmc3.xlsx-RPE_biological_process-Unnamed_1572
Genes (10): ADAR ALDH1A1 AP2A2 COLEC12 CPZ FERMT2 HSPG2 IDH1 RCC1L USP9X

Column: mmc3.xlsx-RPE_biological_process-Unnamed_1573
Genes (10): BIN1 ECHS1 GNAI1 HNRNPLL NCBP1 PAWR PLP1 TOP1 UBAC2 WDFY2

Column: mmc3.xlsx-RPE_biological_process-Unnamed_1574
Genes (10): CFL2 EFTUD2 EPB41L3 FOXK1 INPP5A MRTO4 MTOR MYEF2 PTGES3 SUN1

Column: mmc3.xlsx-RPE_biological_process-Unnamed_1575
Genes (10): AP2B1 FBP2 GLRX3 HPRT1 MAGT1 NCOR2 PLXND1 RBM10 SERPINB4 STRAP

Column: mmc3.xlsx-RPE_biological_process-Unnamed_1576
Genes (10): CPNE1 DCAF1 DPYSL3 JAM3 MT-ND1 NDUFA12 PACSIN1 PADI2 S100A13 TFIP11

Column: mmc3.xlsx-RPE_biological_process-Unnamed_1577
Genes (10): AKAP12 CASP14 CKB CORO2A NDUFB1 S100A9 SDHB SEMA3B SMC3 TCP1

Column: mmc3.xlsx-RPE_biological_process-Unnamed_1578
Genes (10): CCT2 DDAH2 EPHB3 EPPK1 FLG GLS IFI30 MT-ND4 PPT1 PSPC1

Column: mmc3.xlsx-RPE_biological_process-Unnamed_1579
Genes (10): ABCA2 ALDH1A3 FUBP3 ILF2 LHPP MAN2B1 POGLUT2 PPIB TAPT1 WASHC4

Column: mmc3.xlsx-RPE_biological_process-Unnamed_1580
Genes (9): BUB3 CTNNB1 CTR9 HNRNPK MDK PTP4A3 SHMT1 SMARCA4 TSC22D4

Column: mmc3.xlsx-RPE_biological_process-Unnamed_1581
Genes (9): ADSS1 CTNNBL1 DHX16 H1-0 HTRA1 MARK2 NUDT21 RAP2B TSPAN14

Column: mmc3.xlsx-RPE_biological_process-Unnamed_1582
Genes (9): ARID1B CYP2U1 GPRC5B IK PSAT1 PTGR1 QKI SUPT6H TARS2

Column: mmc3.xlsx-RPE_biological_process-Unnamed_1583
Genes (9): ADSS2 ANXA1 C4A CRK MTA1 NUCB1 PRMT5 PTMA RPRD2

Column: mmc3.xlsx-RPE_biological_process-Unnamed_1584
Genes (9): BASP1 EXOSC10 FBLN5 GCN1 LTBP1 NTPCR PREP SHMT2 TOP2B

Column: mmc3.xlsx-RPE_biological_process-Unnamed_1585
Genes (9): BSG DIPK2A EPB41 GALNT2 NFIC SMPD4 TUBA1A UFL1 XRN2

Column: mmc3.xlsx-RPE_biological_process-Unnamed_1586
Genes (9): ACTL6A ALG12 CPSF7 FHL2 GUK1 NMNAT1 PHGDH PKM SLC25A23

Column: mmc3.xlsx-RPE_biological_process-Unnamed_1587
Genes (9): ANGPTL4 BCAS2 HSP90AA1 PARP1 POLDIP3 RBM4 SF1 SLC35F6 TUBB3

Column: mmc3.xlsx-RPE_biological_process-Unnamed_1588
Genes (9): DKC1 GSPT1 IARS2 ITGA6 NPEPPS PFKM PRDX2 SF3B1 TCOF1

Column: mmc3.xlsx-RPE_biological_process-Unnamed_1589
Genes (9): ANXA2 CREB1 CTNNAL1 EXOSC6 KRT16 ME1 RRBP1 TGFB2 TTC7B

Column: mmc3.xlsx-RPE_biological_process-Unnamed_1590
Genes (9): ACAT2 ACOT7 ARID1A DDB1 DHX15 GFUS GPX4 GSTO1 LAMB2

Column: mmc3.xlsx-RPE_biological_process-Unnamed_1591
Genes (9): ATP5PB FIP1L1 HMGA1 MAGI2 NUCKS1 POLR2G RBM17 SLC3A2 TALDO1

Column: mmc3.xlsx-RPE_biological_process-Unnamed_1592
Genes (9): ASRGL1 CKAP4 CRKL LLGL1 LTBP3 NME1 PCMT1 SLC25A12 SLK

Column: mmc3.xlsx-RPE_biological_process-Unnamed_1593
Genes (9): ANXA6 CDC73 CRMP1 GBA2 HDHD5 HNRNPF LANCL1 MYRIP RBM15

Column: mmc3.xlsx-RPE_biological_process-Unnamed_1594
Genes (9): AP1M1 APRT DNASE1L1 NXN TACC1 THRAP3 TMED10 TPR UBE2L3

Column: mmc3.xlsx-RPE_biological_process-Unnamed_1595
Genes (9): ATP6AP2 DHX9 FLNA HNRNPA2B1 IDH1 NAPRT PDS5A RPLP2 SARNP

Column: mmc3.xlsx-RPE_biological_process-Unnamed_1596
Genes (9): ACSF2 ATP2B1 COL11A1 FN1 HBA1 INSR ISYNA1 NUP160 VTA1

Column: mmc3.xlsx-RPE_biological_process-Unnamed_1597
Genes (9): ABCD3 DCLK2 DDR2 EFTUD2 GDPD5 GLYR1 HK1 LIG3 PIP4K2C

Column: mmc3.xlsx-RPE_biological_process-Unnamed_1598
Genes (9): CCN2 ITM2C NSDHL PCNA PSMF1 RPL6 TMX1 TWF2 WARS1

Column: mmc3.xlsx-RPE_biological_process-Unnamed_1599
Genes (9): ABR ECHDC3 GDI1 GOT1 ILF3 NDUFS2 NUDT4 PDIA5 SYT17

Column: mmc3.xlsx-RPE_biological_process-Unnamed_1600
Genes (9): ACOT9 COL18A1 GPI HINT1 LMBRD1 SEMA4B SMARCE1 UBA1 UFC1

Column: mmc3.xlsx-RPE_biological_process-Unnamed_1601
Genes (9): CTBS DHCR7 PPT1 PTPRK RAC3 SLC23A2 TBL1XR1 UGP2 ZYX

Column: mmc3.xlsx-RPE_biological_process-Unnamed_1602
Genes (9): AGRN BAG2 CAV1 DCD FASN MAN2B1 MYO1D NAXE TBCD

Column: mmc3.xlsx-RPE_biological_process-Unnamed_1603
Genes (9): ASPH FUBP1 GPX1 PMVK PPP2R1A SMARCA4 SORBS2 SOSTDC1 SRR

Column: mmc3.xlsx-RPE_biological_process-Unnamed_1604
Genes (9): ACADM ADAR CAMK2D DSP HNRNPM PNPLA6 SRP9 TNFRSF14 TSPAN14

Column: mmc3.xlsx-RPE_biological_process-Unnamed_1605
Genes (9): ACSL4 C4A ECHS1 FBN1 PDHA1 PDLIM7 PSMA7 RFC5 STX8

Column: mmc3.xlsx-RPE_biological_process-Unnamed_1606
Genes (9): ACTL6A ADD3 GNB2 INPP5A MAP2K4 MTAP PGAM1 RPL7 SRSF7

Column: mmc3.xlsx-RPE_biological_process-Unnamed_1607
Genes (9): ERLIN1 ERMP1 EXOSC6 FASTKD5 GLRX3 HNRNPH1 PGM1 PRKCB PTPMT1

Column: mmc3.xlsx-RPE_biological_process-Unnamed_1608
Genes (9): ANXA11 CEBPB GANAB GNAS HVCN1 PDCD6IP PPP1CA PTPRA S100A9

Column: mmc3.xlsx-RPE_biological_process-Unnamed_1609
Genes (9): CARS1 EIF4A2 FLG GFUS GOLGA4 MAOA MBD3 PCBP1 SMARCA1

Column: mmc3.xlsx-RPE_biological_process-Unnamed_1610
Genes (9): CACNA2D1 FKBP7 GYG1 HLA-B KDM3B LHPP PLPP3 PSIP1 SF3B3

Column: mmc3.xlsx-RPE_biological_process-Unnamed_1611
Genes (9): ASH2L BRD3 BUB3 DHCR24 PRG4 PTBP1 SBF1 SERPINA1 SMCHD1

Column: mmc3.xlsx-RPE_biological_process-Unnamed_1612
Genes (9): ALCAM BEST1 CDC5L CUL1 GOLGA2 IDH3B IGF2R PTPN11 TARS2

Column: mmc3.xlsx-RPE_biological_process-Unnamed_1613
Genes (9): DUT EIF2B1 ENTPD8 HMGA1 HNRNPA1 PPM1A RPRD2 SCRIB YWHAG

Column: mmc3.xlsx-RPE_biological_process-Unnamed_1614
Genes (10): ARF5 CHD4 DDX46 HSP90AB1 LAMA2 PFKP RAB33B SETD3 SUMF2 UFL1

Column: mmc3.xlsx-RPE_biological_process-Unnamed_1615
Genes (10): AP2A2 CAVIN1 DPP7 FKBP4 HNRNPF PHGDH PPIH PRDX6 PTPRD TRA2B

Column: mmc3.xlsx-RPE_biological_process-Unnamed_1616
Genes (10): ANK2 ASPSCR1 BCAS2 DPM1 FUCA2 GLDC NCCRP1 SRPRA UBE2L3 VAPB

Column: mmc3.xlsx-RPE_biological_process-Unnamed_1617
Genes (10): AGPAT2 DBNL DKC1 IL33 NAPRT NUDT16L1 NUP43 PAWR RALA SFPQ

Column: mmc3.xlsx-RPE_biological_process-Unnamed_1618
Genes (10): CTNND2 GFPT1 ME1 NOG NUP58 PMPCA PPP2R5D RANBP1 SNRPD2 SPATA20

Column: mmc3.xlsx-RPE_biological_process-Unnamed_1619
Genes (10): CEND1 CPPED1 EPS15 FXR1 GSTO1 ITGA3 MAVS PYCR2 RPL37A TBL2

Column: mmc3.xlsx-RPE_biological_process-Unnamed_1620
Genes (10): ATP5PB COL5A1 FOXK1 HK1 NSFL1C PPM1G RAD23B RBM47 RPTOR SYPL1

Column: mmc3.xlsx-RPE_biological_process-Unnamed_1621
Genes (10): ACTA2 PLD1 PLPP6 QPCTL RBM10 SARDH SLK SYNE2 U2AF2 U2SURP

Column: mmc3.xlsx-RPE_biological_process-Unnamed_1622
Genes (10): CMPK1 GMFB H1-10 ILF3 PPP5C PTK7 RBM15 RFC1 RPL13 SERINC1

Column: mmc3.xlsx-RPE_biological_process-Unnamed_1623
Genes (10): ARFGEF2 DNASE1L1 GLUL H1-5 HEBP1 MCCC2 NDRG1 PARK7 PGM2 TES

Column: mmc3.xlsx-RPE_biological_process-Unnamed_1624
Genes (10): B4GALT7 EEF2 FLNA GFM1 GTF3C5 PARP4 PPA2 PPP1R9A TMED9 TPM1

Column: mmc3.xlsx-RPE_biological_process-Unnamed_1625
Genes (10): COX7A2 DCN GPI GTF3C4 MMP14 PRELP RAB11FIP1 SUCLG2 TP53BP1 ZC3HC1

Column: mmc3.xlsx-RPE_biological_process-Unnamed_1626
Genes (10): COL11A1 EXOSC2 HNRNPAB NUDT5 PODN PSME1 PSPC1 RFLNB TBL1XR1 VAMP3

Column: mmc3.xlsx-RPE_biological_process-Unnamed_1627
Genes (10): ABCA2 ABCD3 EPHB3 EPN1 KRT17 POLR1C POR RCN1 RNMT WTAP

Column: mmc3.xlsx-RPE_biological_process-Unnamed_1628
Genes (10): ABHD14B ACO1 ALDH1A3 ASS1 CTNNB1 DCD GOT1 NCBP3 RFC2 WDR5

Column: mmc3.xlsx-RPE_biological_process-Unnamed_1629
Genes (9): DPYSL2 ELN GPX1 H1-0 LMBRD1 PKP2 PRPS1 PTP4A3 SRSF10

Column: mmc3.xlsx-RPE_biological_process-Unnamed_1630
Genes (10): AP2A1 FUBP1 HCFC1 PPCS PTMA RFC5 SLC2A3 SYNGR1 TFAM TSN

Column: mmc3.xlsx-RPE_biological_process-Unnamed_1631
Genes (10): ACADM BANF1 CPSF7 EXOSC8 HSD17B4 IMPA1 MTA1 NAE1 PYGM SET

Column: mmc3.xlsx-RPE_biological_process-Unnamed_1632
Genes (10): HNRNPUL1 KIRREL1 KRT14 PDK2 PFKM PLXNB2 PSMA7 SART1 SHMT2 SPTAN1

Column: mmc3.xlsx-RPE_biological_process-Unnamed_1633
Genes (10): ALDH3A2 ALYREF BSG MAP2K4 MYOF NDUFB4 PGAM1 PSMC5 RHBDD1 YWHAB

Column: mmc3.xlsx-RPE_biological_process-Unnamed_1634
Genes (10): CSTF2 DDX41 NEXN NUP93 PGM1 RPL21 STMN1 TMEM38A XRCC5 XRCC6

Column: mmc3.xlsx-RPE_biological_process-Unnamed_1635
Genes (10): ANXA2 CCAR2 ERLIN1 GNAS GPS1 NUP214 PARVA PLOD1 PLRG1 SF3A3

Column: mmc3.xlsx-RPE_biological_process-Unnamed_1636
Genes (10): AK1 ATP6V1H GPX4 HSP90AA1 KRT2 MBD3 OXCT1 RFC4 SMARCA1 SPCS3

Column: mmc3.xlsx-RPE_biological_process-Unnamed_1637
Genes (10): ADPRS ETFB HNRNPA3 HSD17B2 MYO1C PLPP3 RPL30 RPL4 SF3B1 STXBP2

Column: mmc3.xlsx-RPE_biological_process-Unnamed_1638
Genes (10): CBX3 CDC5L INPP5K ITGB4 MOCS1 NDUFV3 PDK1 PTPRF RBM14 UBE2V2

Column: mmc3.xlsx-RPE_biological_process-Unnamed_1639
Genes (10): CRKL CTBP2 DGLUCY ENTPD8 HIP1 P2RX4 PPA1 SERPINA1 STT3A UQCRC1

Column: mmc3.xlsx-RPE_biological_process-Unnamed_1640
Genes (10): AHNAK2 AK5 CSPG4 EIF2B1 GFRA2 GLG1 HSP90AB1 NME1-NME2 PGK1 RBBP9

Column: mmc3.xlsx-RPE_biological_process-Unnamed_1641
Genes (10): AASS CLPTM1 DLD DPM1 GLO1 HNRNPD SLC2A1 TFRC THRAP3 UBR5

Column: mmc3.xlsx-RPE_biological_process-Unnamed_1642
Genes (10): AGPAT2 G6PD HDAC2 HNRNPA2B1 MAP4 NME1 PRKDC TRA2B UNC13D YARS1

Column: mmc3.xlsx-RPE_biological_process-Unnamed_1643
Genes (10): CUX1 FN1 HDAC1 KHDRBS1 PMPCA PSMD5 PTDSS1 SLC35B2 VAPB ZFYVE16

Column: mmc3.xlsx-RPE_biological_process-Unnamed_1644
Genes (10): CAPN1 CNP DBNL EPS15 MSN NANS NXN PDS5B PIP4K2C SCAI

Column: mmc3.xlsx-RPE_biological_process-Unnamed_1645
Genes (10): ANP32A CD46 GPAA1 PC RAB5B SARDH SARNP SPTBN2 SRC VCL

Column: mmc3.xlsx-RPE_biological_process-Unnamed_1646
Genes (10): CFL1 CMPK1 MYLK NIT2 PEF1 PPP2R5D RTN4 TMED1 TSFM WARS1

Column: mmc3.xlsx-RPE_biological_process-Unnamed_1647
Genes (10): AGK ARFGEF2 CRYAB EFEMP1 GATAD2A GDPD5 NDUFB7 PAK2 SRPRB SRSF3

Column: mmc3.xlsx-RPE_biological_process-Unnamed_1648
Genes (10): ADO ARFGAP1 DHCR7 EIF4G2 GTF3C5 NRP2 PRKCD PSMF1 PTK7 TECR

Column: mmc3.xlsx-RPE_biological_process-Unnamed_1649
Genes (10): ALDH5A1 GTF3C1 GTF3C4 MTDH MYH10 PARK7 PPP3CB RNH1 SNAP29 SRSF4

Column: mmc3.xlsx-RPE_biological_process-Unnamed_1650
Genes (10): CDC42EP4 COL4A2 EXOSC2 FDPS MIF NDUFA6 PUF60 RAB14 TOLLIP TTC7A

Column: mmc3.xlsx-RPE_biological_process-Unnamed_1651
Genes (10): CALML4 EIF3B HNRNPH1 LRRN1 POLR1C SERPINH1 SF3A1 SGCD SMPDL3B TGFB1I1

Column: mmc3.xlsx-RPE_biological_process-Unnamed_1652
Genes (10): ASS1 CELF1 CLU NFS1 NUDT4 POR PTBP1 SIN3A SNRPD3 UBE2Z

Column: mmc3.xlsx-RPE_biological_process-Unnamed_1653
Genes (10): BCKDK CPZ ENO2 EPB41L2 EXOSC4 FLNB IGF2R MAPK1 OGDHL PRPS1

Column: mmc3.xlsx-RPE_biological_process-Unnamed_1654
Genes (10): ALDOA CAVIN1 MATR3 PDK2 PGAM5 PPCS PRPF4 SLC25A1 TLN1 TUBB

Column: mmc3.xlsx-RPE_biological_process-Unnamed_1655
Genes (10): ATAD1 DCTD DLG3 KTN1 LRPAP1 MTOR NUP98 PDXP SET ZC3H11A

Column: mmc3.xlsx-RPE_biological_process-Unnamed_1656
Genes (10): CAV1 CDK5RAP3 HMGCL HNRNPA0 MACF1 QPRT RTCB SFPQ SORCS2 SPTAN1

Column: mmc3.xlsx-RPE_biological_process-Unnamed_1657
Genes (10): CAMK2D DDX41 DVL3 GFPT1 HNRNPR MYH9 SMC3 SULT1A1 YWHAB ZCCHC8

Column: mmc3.xlsx-RPE_biological_process-Unnamed_1658
Genes (10): ACSL4 ANXA7 DCTN1 EPHB2 ERO1A FKBP9 RAD23B SRP19 ST13 UBE2N

Column: mmc3.xlsx-RPE_biological_process-Unnamed_1659
Genes (10): BAIAP2 CAMK2B CHERP ILF2 NDUFS5 PALLD PHF5A RING1 RPL7 TMCC2

Column: mmc3.xlsx-RPE_biological_process-Unnamed_1660
Genes (10): CAND1 CSTF2 CTR9 ERBIN GMFB HECW1 HSPG2 MAOA NID2 USP9X

Column: mmc3.xlsx-RPE_biological_process-Unnamed_1661
Genes (10): ABHD16A BIN1 CDKN2AIP CTNNBL1 DAG1 NCBP1 OSTF1 SF3A3 SUPT16H ZC3HC1

Column: mmc3.xlsx-RPE_biological_process-Unnamed_1662
Genes (10): AK1 ASH2L FKBP3 HTATSF1 MRTO4 MYEF2 QKI RPL30 WTAP YWHAZ

Column: mmc3.xlsx-RPE_biological_process-Unnamed_1663
Genes (10): ADPRS BCAT1 FBP2 KRT19 LDHB MPP2 PLXND1 PTPN11 PYGL WDR5

Column: mmc3.xlsx-RPE_biological_process-Unnamed_1664
Genes (10): ATP6V1D CELF2 CPNE1 DDX39B EDC4 MOCS1 NOS1AP PADI2 PTN UBE2V2

Column: mmc3.xlsx-RPE_biological_process-Unnamed_1665
Genes (10): ACBD5 AHSA1 AP2A1 CD47 GFRA2 PPA1 SDHB SUDS3 TCP1 TUBB4B

Column: mmc3.xlsx-RPE_biological_process-Unnamed_1666
Genes (10): DDAH2 EIF5 GLS HNRNPA1 NAE1 NUP153 PARP1 PGK1 PGM5 UBR5

Column: mmc3.xlsx-RPE_biological_process-Unnamed_1667
Genes (10): CYRIB FUBP3 GLO1 HLA-A MTHFD1 MYOF OTUB1 PALM POGLUT2 TGFB2
